Paper: PMC9558288
Source: Rummagene, which extracts columns of genes from supplementary tables. Genes are given as human symbols even where the study used another organism, and not in the table's order.

Column: Table_3.xlsx-Sheet1-Gene
Caption: 226 metabolic-related lncRNAs were obtained, and the standards were set as |R2|>0.5 and p<0.05 (**Supplementary Materials Table 3**)  According to Pearson correlation analysis, 226 metabolic-related lncRNAs were obtained, and the standards were set as |R2|>0.5 and p<0.05  Click here for additional data file
Genes (60): CYP26B1 PDE2A PLPP1 PDE8A PDE5A PDE1A CA2 ACSL6 PLCD4 CYP4F3 AOX1 PDE7A PLCB4 PNPT1 CA4 ADH1B TRMT11 PTGS1 P4HA3 POLD1 PPAT PAICS ACACB GPX3 AHCY IL4I1 POLR1B PIK3CG DPYD SRM ACOX1 HMOX1 PTGIS GMPS NANP FMO4 DGKH IMPDH1 CA12 AOC3 SPHK1 PLCG1 CA1 PLPP2 PLCG2 PRIM1 ACP6 QPRT UCKL1 NPR1 PLA2G2D MTAP PTGS2 POLA1 PTGDS PLCE1 ENPP1 PYCR3 POLR1D ADCY5
